Source: Rummagene, which extracts columns of genes from supplementary tables. Genes are given as human symbols even where the study used another organism, and not in the table's order.

Genes (1270): AANAT, ABCA4, ABCA6, ABCA8, ABCA9, ABCB1, ABCB4, ABCC3, ABCC6, ABCG4, ABHD12B, ABO, ACHE, ACKR5, ACOT11, ACOX2, ACSF2, ACSM5, ACSM6, ACSS3, ADA, ADAD2, ADAM19, ADAMTS14, ADAMTS16, ADAMTS17, ADAMTS18, ADAMTS6, ADAMTS7, ADAMTSL1, ADAMTSL4, ADAMTSL5, ADAP1, ADGRB3, ADGRD1, ADGRE1, ADGRE2, ADGRF3, ADGRG3, AFAP1L1, AFF2, AGPAT4, AICDA, AIRE, AJAP1, AJUBA, AKNAD1, AKR1B1, AKR1C1, AKR1C2, ALDH1A2, ALDH1L2, ALDH3B1, ALK, ALOX5AP, ALPK1, ALPK2, ALS2CL, AMDHD1, AMPH, ANGPT4, ANGPTL6, ANK1, ANKDD1A, ANKFN1, ANKRD33B, ANKRD35, ANKRD55, ANPEP, ANXA9, AOC1, APCDD1L, APOA2, APOB, APOBEC3A, APOBEC3D, APOBEC3F, APOBEC3H, AQP10, AQP7, AQP9, ARHGAP22, ARHGAP24, ARHGAP9, ARHGEF40, ARL10, ARL4D, ARL5C, ARMH4, ARMS2, ARRDC5, ARSI, ARSJ, ASGR1, ASGR2, ATP13A4, ATP1A4, ATP8B3, AVPR2, B3GNT8, B4GALNT1, BAALC, BACH2, BATF3, BCAN, BCAT1, BCL11A, BCL2, BEST1, BEST4, BFSP2, BHMT2, BIN2, BIRC7, BLID, BMAL2, BMP1, BMP2, BMP4, BMP5, BMP7, BMPER, BNC1, BOC, BPI, BTBD19, BTN1A1, BTNL8, C10orf105, C10orf67, C10orf90, C11orf21, C11orf87, C11orf91, C14orf180, C16orf86, C19orf38, C19orf84, C1QTNF2, C1QTNF5, C1orf162, C20orf202, C4BPA, C4orf50, C5AR2, C5orf58, CA11, CA2, CACHD1, CACNA1A, CACNA1E, CACNA1F, CACNA1I, CACNA2D3, CACNA2D4, CADM3, CALB2, CALHM1, CALHM3, CAMK2A, CAPN11, CAPN3, CAPNS2, CARD9, CASP5, CASS4, CATSPER1, CCBE1, CCDC42, CCDC8, CCDC88B, CCDC89, CCKAR, CCL15, CCL16, CCL23, CCL3L3, CCL4L2, CCL8, CCN4, CCN5, CCNA1, CCNI2, CCNJL, CCR10, CCR3, CCRL2, CD1A, CD1B, CD1C, CD1D, CD1E, CD22, CD226, CD244, CD300A, CD300C, CD300E, CD300LB, CD300LF, CD300LG, CD33, CD72, CD80, CDA, CDC14B, CDH2, CDH23, CDSN, CDX1, CEACAM21, CEACAM3, CEACAM4, CEBPE, CELA1, CEMIP, CEP295NL, CES1, CETP, CFP, CHAD, CHI3L1, CHI3L2, CHIT1, CHL1, CHRD, CHRFAM7A, CHRNA1, CHRNA6, CHRNA7, CHRNE, CHST13, CHST6, CHSY3, CILP2, CIMAP1C, CIROZ, CLDN10, CLDN11, CLEC10A, CLEC12B, CLEC17A, CLEC1A, CLEC1B, CLEC4G, CLEC5A, CLEC6A, CLIC3, CLIC5, CLIC6, CLMB, CLMP, CMKLR2, CNIH3, CNR1, COL13A1, COL17A1, COL21A1, COL22A1, COL23A1, COL27A1, COL4A4, COL8A2, COLEC10, COPZ2, CPA5, CPA6, CPEB1, CPED1, CPN2, CPNE5, CPS1, CPXM1, CR1, CR1L, CREB5, CRHBP, CROCC2, CRTAC1, CRYBB1, CRYBG2, CRYGN, CSF3R, CSRNP3, CST1, CST6, CST7, CTF1, CTSE, CTSW, CTTNBP2, CUBN, CXCL1, CXCL14, CXCL3, CXCL5, CXCR2, CXorf65, CYB5R2, CYP11A1, CYP19A1, CYP26B1, CYP27A1, CYP27C1, CYP2C8, CYP2S1, CYP4F12, CYP4F3, CYS1, DAAM2, DACH2, DAPP1, DAZL, DBH, DCC, DCHS2, DCSTAMP, DDI1, DDIT4L, DDO, DEPDC7, DGKA, DGKG, DGKI, DHH, DHRS9, DIO3, DIRAS3, DKK1, DKK2, DLEU7, DLG4, DLX3, DLX4, DLX5, DLX6, DNAI2, DNASE1L3, DNM1, DNM3, DOC2B, DOK5, DPEP1, DPEP2, DPEP3, DPF3, DPPA4, DRC11, DRC12, DRD1, DRD5, DYNLT4, DYNLT5, DZIP1L, EDN1, EFNA5, EGFL6, EMID1, EMX2, ENDOU, ENPP6, ENTPD3, EPHA2, EPHB1, EPHX3, EPS8L3, EREG, ERMN, ESPNL, ESR1, ETV5, EVA1A, EVC2, EXOC3L4, EXTL1, EYA4, FAM124B, FAM151A, FAM167A, FAM177B, FAM180A, FAM209A, FAM209B, FAM20A, FAM78B, FAM89A, FAM90A1, FAT4, FAXDC2, FBN2, FBXO17, FBXO39, FCAR, FCER2, FCGBP, FCGR2B, FCHO1, FCHSD1, FCN1, FCRL6, FCRLB, FERD3L, FERMT1, FES, FEZ1, FGD2, FGD3, FGF1, FGF14, FGFR2, FGR, FHAD1, FIBCD1, FLRT3, FLT3LG, FMO3, FMO4, FOLR1, FOSB, FOSL1, FOXL1, FOXP2, FPR1, FPR2, FREM1, FRMD1, FRMD3, FRMD7, FST, FUT7, FXYD1, FXYD2, FXYD7, GAB3, GABRB1, GABRB2, GABRE, GABRP, GALNT15, GALNT5, GALNT6, GALNT8, GAS7, GASK1A, GBGT1, GBP6, GCKR, GDF10, GFI1, GFPT2, GFRA1, GFRA2, GIPR, GK3, GLDN, GLI1, GLIS1, GLT1D1, GLT8D2, GNAL, GNB3, GNG8, GNGT2, GNLY, GOLGA8K, GP5, GPAT2, GPAT3, GPBAR1, GPD1, GPR132, GPR141, GPR15, GPR150, GPR162, GPR17, GPR33, GPR55, GPR68, GPR84, GRAMD1B, GRAP2, GREM2, GRIA3, GRIN2A, GRIN2B, GSDMA, GSDMC, GSDME, GSTM2, GSTM4, GSTM5, GUCY2C, GXYLT2, GZMM, H1-1, H1-7, H3-7, HAAO, HAL, HAPLN4, HAS2, HAVCR1, HBEGF, HCAR3, HDC, HECW1, HES5, HGF, HK3, HKDC1, HMCN1, HMGA2, HORMAD1, HOXA1, HOXA2, HOXA7, HOXB2, HOXB3, HOXB4, HOXB5, HOXB6, HOXB7, HOXB8, HOXC8, HP, HR, HRCT1, HRH1, HRH2, HS3ST2, HS3ST3A1, HSPB7, HTR7, HTRA4, HVCN1, HYAL1, ICAM4, ICAM5, IFFO1, IFI27L2, IFITM10, IGDCC4, IGF2BP1, IGF2BP2, IGF2BP3, IGFBP6, IGFL2, IGSF10, IGSF11, IHO1, IKBKE, IL10, IL12A, IL12RB1, IL17RE, IL18R1, IL18RAP, IL1B, IL1R2, IL21R, IL24, IL27RA, IL33R, IL36R, IL40, INKA1, INKA2, INSC, INSL3, INSYN2B, IQSEC3, IRAK2, IRF5, IRX1, IRX6, ISL2, ISM1, ITGAD, ITGAM, ITGAX, ITGB6, ITGB7, ITK, ITPRIPL1, JAKMIP2, JAZF1, JDP2, JSRP1, KANK4, KCNA10, KCNA2, KCNAB2, KCND1, KCNE5, KCNH4, KCNIP3, KCNJ1, KCNJ15, KCNJ5, KCNMB1, KCNS1, KCNT2, KCP, KEL, KIAA1549L, KIAA1614, KIF17, KIF26A, KIF26B, KIFC3, KIR3DL1, KIR3DL2, KIRREL2, KLF8, KLHL14, KLHL3, KLHL30, KLHL33, KLHL6, KLKB1, KPNA7, KRABD1, KRT1, KRT16, KRT17, KRT23, KRT5, KRT72, KRT73, KRTAP17-1, KSR1, KY, L3MBTL4, LAMB3, LANCL3, LBP, LBX2, LCN10, LCN2, LCN6, LCNL1, LDLRAD2, LGALS12, LGALS2, LGI2, LGR6, LIF, LILRA1, LILRA2, LILRA5, LILRA6, LILRB1, LILRB2, LILRB3, LILRB5, LIPC, LIX1, LMO2, LMOD3, LONRF3, LOXHD1, LOXL3, LPAR5, LPCAT4, LRCOL1, LRP4, LRRC18, LRRC25, LRRC55, LRRC74A, LRRN4CL, LTF, LTK, LURAP1, LYVE1, M1AP, MAGEL2, MAL, MALRD1, MAP10, MAP4K1, MARCO, MAS1L, MB21D2, MBOAT4, MCC, MCEMP1, MCHR1, MEFV, MEI1, MEIS1, MEIS2, MEIS3, MET, METTL24, MGAM2, MICB, MILR1, MKRN3, MLC1, MLKL, MMP16, MMP17, MMP19, MMP28, MOB3B, MPO, MPZ, MR1, MRC2, MROH7, MROH9, MS4A14, MSRA, MT1A, MTMR11, MTMR8, MUCL3, MUSK, MYBPC2, MYBPC3, MYBPH, MYCN, MYEOV, MYH13, MYL3, MYLK4, MYO3A, MYO3B, MYO7A, MYO7B, MYOM1, MYOM3, NAALADL1, NALCN, NAV2, NAV3, NCAM1, NCF1, NCF2, NCR1, NCR3, NDNF, NFATC4, NGF, NIBAN3, NINJ2, NIPAL4, NKAIN2, NKAPL, NKD2, NLRC4, NLRP1, NLRP12, NLRP3, NLRP6, NLRP7, NMUR1, NOD1, NOD2, NOG, NOS2, NOTUM, NPAS1, NPHS1, NPL, NPR2, NR4A3, NRG1, NRG2, NRG3, NRXN2, NT5DC4, NTRK1, NTSR1, NUGGC, NXF3, NYAP2, NYNRIN, OLFM4, OLFML3, OPCML, OPN4, OPRL1, OR10A2, OR10A4, OR10A5, OR10AD1, OR2AG1, OR2AG2, OR2B11, OR2C3, OR2D2, OR2D3, OR2G2, OR3A2, OR52N4, OR6A2, OSBPL3, OSCAR, OSM, OTOF, OVCH1, OXER1, OXT, P2RX1, P2RX7, P2RY2, P3H3, P4HA3, PAEP, PALM2AKAP2, PAMR1, PAPLN, PARP15, PARP6, PARVG, PATL2, PCDH9, PCOLCE2, PCSK5, PDE1B, PDE1C, PDE2A, PDE4A, PDE6B, PDE6G, PDLIM4, PDPN, PDZRN4, PEAK3, PHACTR1, PHYHD1, PI3, PIEZO2, PIK3R5, PIK3R6, PILRA, PINLYP, PIP5K1B, PITPNM2, PIWIL4, PKD1L1, PKD2L1, PLAAT2, PLAAT5, PLAC8, PLAGL1, PLB1, PLCB2, PLCD3, PLCL2, PLCXD2, PLD1, PLD4, PLEKHG1, PLEKHG5, PLEKHH2, PLK3, PLPP7, PMEL, PNMA2, PNMA8B, PNPLA1, PNPLA3, PODNL1, POMC, PON3, POU2F2, PPM1L, PPM1N, PPP1R14C, PPP2R2B, PRAM1, PRAP1, PRCD, PRDM16, PRDM6, PRELID2, PRG2, PRKAG3, PRKCG, PRKCQ, PROM1, PRPH2, PRR29, PRR33, PRR5L, PRSS1, PRSS2, PRSS21, PRSS36, PRTFDC1, PSMA8, PSORS1C1, PSORS1C2, PSTPIP1, PSTPIP2, PTCHD4, PTCRA, PTGDR, PTGER2, PTGES, PTGS1, PTH1R, PTPN5, PTPN7, PTPRD, PTPRE, PTPRO, PTTG2, PURG, PYGL, PYGM, PZP, QPCT, QPRT, RAB34, RAB37, RAB38, RAB3IL1, RAB44, RAB7B, RADX, RARRES1, RASGRF2, RASGRP4, RASSF4, RBM20, RBMXL3, RBP4, RBPMS2, RCVRN, RDH5, RELT, RETN, RFX8, RGN, RGS9, RHBDF2, RHEX, RIN1, RINL, RIPK3, RIPOR3, RLN3, RNASE13, RNASE2, RNASE3, RNASE8, RNF175, ROBO2, ROBO3, ROR2, RP1L1, RPS4Y2, RRAD, RSPO1, RTL3, RTP5, RUBCNL, RUFY4, RUNX3, RXFP4, RYR1, S100A2, S100A3, S100A5, S100A9, S100B, S100Z, S1PR3, SACK1B, SALL1, SAMD11, SAMD14, SARDH, SBK3, SCARA5, SCHIP1, SCML4, SCN11A, SCN2B, SCN4B, SCN9A, SCTR, SCUBE1, SEC14L4, SEC14L6, SEC16B, SELE, SEMA6D, SEMA7A, SERP2, SERPINA5, SERPINA9, SERPINB1, SERPINB2, SERPINB8, SEZ6L, SFXN3, SGCA, SGIP1, SH2D1B, SH3BP1, SH3TC2, SHANK1, SHC3, SHISAL1, SHISAL2A, SHOX2, SIGLEC10, SIGLEC11, SIGLEC12, SIGLEC14, SIGLEC15, SIGLEC5, SIGLEC6, SIGLEC7, SIGLEC9, SIRPB1, SIRPB2, SIRPD, SLA, SLA2, SLC11A1, SLC12A1, SLC12A3, SLC13A5, SLC16A5, SLC16A7, SLC17A7, SLC17A9, SLC18A2, SLC24A4, SLC25A53, SLC28A3, SLC2A9, SLC34A1, SLC37A2, SLC38A5, SLC39A12, SLC39A2, SLC46A2, SLC52A1, SLC5A10, SLC5A5, SLC6A12, SLC6A16, SLC6A7, SLC8A3, SLCO4C1, SLFN13, SLFN14, SMARCD3, SMCO2, SMIM10, SMLR1, SMTNL1, SNAI1, SNAI2, SNCAIP, SNTB1, SNTG2, SNX20, SOAT2, SOHLH2, SOX21, SOX30, SOX5, SOX6, SP140L, SPAAR, SPATA18, SPDYE4, SPHK1, SPIB, SPMIP4, SPMIP8, SPNS3, SPOCD1, SPSB4, SPTBN5, SPTLC3, SPX, SRL, SRY, SSTR2, SSTR4, SSUH2, ST6GALNAC2, ST6GALNAC3, STARD9, STAT4, STEAP1B, STEAP3, STK32B, STOX2, STX11, STX1B, SUGCT, SUSD5, SV2A, SYN2, SYNDIG1, SYNE3, SYPL2, SYT12, SYT8, SYTL3, TAL1, TAS2R41, TAS2R60, TBX15, TBX4, TCF7, TCHH, TDRD10, TDRD9, TEKT3, TENM4, TEX15, TEX35, TF, TGFA, TGM5, THPO, TIAM2, TIMD4, TIMP4, TIPE2, TKTL1, TLCD2, TLDC2, TLE4, TLR2, TLR9, TM6SF1, TM6SF2, TMC8, TMCC2, TMEM100, TMEM108, TMEM132C, TMEM132E, TMEM150B, TMEM154, TMEM200B, TMEM221, TMEM252, TMEM255B, TMEM273, TMEM35A, TMEM37, TMEM40, TMEM52B, TMEM72, TMEM92, TMIE, TMIGD2, TMIGD3, TNFRSF10C, TNFRSF10D, TNFRSF25, TNFRSF8, TNFRSF9, TNFSF11, TNFSF14, TNFSF9, TNIK, TNN, TNNI2, TNR, TNS4, TOGARAM2, TP63, TPBG, TPRG1, TPSG1, TRABD2A, TRAF3IP3, TRAPPC3L, TREH, TREM1, TREML1, TREML2, TRH, TRIM10, TRIM17, TRIM31, TRIM34, TRIM50, TRIM6, TRIM69, TRIM71, TRIM9, TRMT9B, TRO, TRPC3, TRPC4, TRPC6, TRPM6, TRPV2, TRPV3, TRPV4, TSBP1, TSKS, TSPAN11, TSPAN2, TSPAN32, TTC24, TULP2, TWIST2, TXLNB, TXNDC2, UBASH3A, UBASH3B, UBL4B, UNC13D, UNC45B, UNC5D, UPP1, UST, UTF1, VAMP1, VAV1, VENTX, VEPH1, VILL, VIP, VIT, VMO1, VNN1, VSIG1, VSIG2, VSIG4, VWA5A, VWCE, WDFY4, WDR49, WDR72, WDR86, WFDC1, WNT1, WNT16, WNT7A, WNT9B, WSCD2, XG, XKR5, XPNPEP2, YPEL4, ZAP70, ZBP1, ZC3H12D, ZDHHC19, ZFP92, ZIC1, ZIC4, ZMYND15, ZNF157, ZNF385D, ZNF488, ZNF516, ZNF655, ZNF711, ZNF80, ZNF804A, ZNF90
Column: 42003_2023_4795_MOESM4_ESM.xlsx-Figure_4a-Unnamed_1
Caption: derived from public resources. These resources are provided within the article and as follows. (**1**)  Supplementary Data 1

Genes (2130): AAAS, AACS, AAGAB, AAMP, AAR2, AARS1, ABCA3, ABCF3, ABHD11, ABHD12, ABHD14B, ABHD17A, ABHD17B, ABHD2, ABITRAM, ABL1, ACACA, ACAD8, ACADL, ACBD3, ACLY, ACO2, ACOT8, ACOX1, ACP3, ACSL3, ACSM3, ACTG1, ACTR1B, ACTR8, ACVR1B, ACY1, ADCK2, ADD1, ADI1, ADIPOR1, ADIPOR2, ADNP, ADNP2, ADO, ADPRS, ADRB2, ADRM1, AFF4, AFMID, AGBL5, AGPAT3, AGTRAP, AHCY, AHCYL1, AHSA1, AIFM1, AIMP2, AIRIM, AK2, AK4, AKAP1, AKR7A2, AKT1, AKT1S1, ALCAM, ALDH18A1, ALDH1B1, ALDH4A1, ALDH6A1, ALDH7A1, ALDH9A1, ALDOA, ALG1, ALG12, ALG2, ALG3, ALG8, ALKBH4, ALKBH5, AMD1, AMMECR1L, AMZ2, ANAPC1, ANAPC13, ANAPC15, ANK3, ANKEF1, ANKH, ANKRD17, ANKRD28, ANKRD40, ANXA7, AP1B1, AP1M2, AP1S1, AP3M1, APEH, APEX1, APEX2, APH1A, APLN, APLP2, APMAP, APOO, APPL2, APRT, APTX, AQP3, AR, ARAF, ARCN1, ARF1, ARF3, ARF5, ARF6, ARFGAP2, ARFGAP3, ARFGEF2, ARFGEF3, ARFIP2, ARHGAP32, ARHGAP6, ARHGDIA, ARHGEF12, ARHGEF26, ARHGEF37, ARHGEF5, ARHGEF9, ARID2, ARIH1, ARL6IP1, ARL8A, ARMC6, ARMCX5, ARPC1A, ARRDC1, ARSD, ASB7, ASB8, ASMTL, ASRGL1, ASTN2, ATF6B, ATF7, ATG13, ATG4D, ATG9A, ATIC, ATMIN, ATP11B, ATP1A1, ATP2A2, ATP2C1, ATP5F1A, ATP5F1B, ATP5F1D, ATP5IF1, ATP5MC2, ATP5MC3, ATP5PD, ATP6AP1, ATP6V0A1, ATP6V0C, ATP6V0E2, ATP6V1F, ATP6V1G1, ATP8B1, ATP9A, ATPAF1, ATPAF2, ATRAID, ATRN, ATXN10, ATXN2, ATXN7L3B, AURKAIP1, AVL9, B3GALT6, B3GAT3, B4GALT2, B4GALT3, B4GAT1, BABAM1, BAD, BAG6, BAIAP2, BAIAP2L1, BAP1, BAZ2A, BBX, BCAM, BCAP31, BCAT2, BCDIN3D, BCKDHA, BCKDK, BCL2L13, BCL7A, BCL9, BCOR, BDH1, BECN1, BEND3, BET1L, BHLHA15, BIK, BLCAP, BLOC1S3, BLOC1S4, BLTP2, BLTP3A, BMPR1B, BMS1, BNIP3, BPNT2, BRAF, BRAP, BRD2, BRD3, BRD3OS, BRI3, BSCL2, BSDC1, BSG, BTBD2, BTBD6, BTD, BUD23, BYSL, C11orf52, C11orf68, C11orf71, C15orf61, C19orf53, C1orf116, C1orf122, C1orf21, C1orf210, C1orf56, C2orf68, C5orf15, C5orf24, C6orf120, C6orf132, C6orf89, C8orf82, C9orf152, CAB39L, CACFD1, CADPS2, CALM3, CALR, CAMKK2, CAMLG, CAMSAP1, CAMSAP3, CANT1, CANX, CAPNS1, CAPRIN1, CARS2, CASC3, CASZ1, CBLL1, CBR4, CBX4, CBY1, CCDC120, CCDC124, CCDC127, CCDC22, CCDC47, CCDC6, CCDC71, CCDC85C, CCDC86, CCND1, CCNI, CCNT1, CCNY, CCT3, CCT7, CD24, CD2AP, CD320, CD46, CD9, CD99, CDC50B, CDH1, CDIPT, CDK16, CDK19, CDK2AP1, CDK2AP2, CDK4, CDS1, CDYL2, CELF1, CENPN, CEP170B, CERS2, CERS4, CERS6, CFAP20, CFAP263, CFAP298, CHCHD10, CHCHD2, CHCHD4, CHCHD5, CHD6, CHD8, CHERP, CHID1, CHMP2A, CHMP3, CHP1, CHPT1, CHRNA2, CHST14, CHTF8, CIAO1, CIAO3, CIAPIN1, CIB1, CILK1, CIPC, CISD3, CITED2, CIZ1, CKAP5, CKB, CLCC1, CLCN3, CLDN12, CLDN3, CLDN4, CLDN7, CLGN, CLIP1, CLN3, CLNS1A, CLOCK, CLPB, CLPP, CLPTM1, CLPTM1L, CLSTN1, CLTC, CMTM4, CNBP, CNDP2, CNNM3, CNOT1, CNOT11, CNOT4, CNOT6, CNOT9, CNP, CNPPD1, CNPY2, COA3, COA4, COASY, COBL, COG1, COG5, COG7, COG8, COPA, COPB2, COPE, COPG1, COPRS, COPS6, COPS7A, COPZ1, COQ4, COQ6, COQ7, COQ8A, COQ9, CORO1B, CORO2A, COX17, COX5A, COX6B1, COX8A, CPT2, CPTP, CRAT, CRB3, CREB3, CREB3L2, CREB3L4, CRELD1, CRELD2, CRNKL1, CRYL1, CS, CSDE1, CSNK1A1, CSNK1D, CSNK1E, CSNK2A1, CSNK2B, CSTF1, CTBP1, CTCF, CTDSP1, CTDSPL, CTNNA1, CTNNBIP1, CTNND1, CTSF, CTTN, CUEDC2, CUTA, CUX1, CYB561, CYB561A3, CYB561D2, CYB5B, CYB5D1, CYB5D2, CYC1, CYFIP1, CYP51A1, DAAM1, DAG1, DAP3, DARS1, DBNDD1, DBR1, DCAF1, DCAF10, DCAF11, DCAF16, DCAF6, DCAF7, DCAKD, DCP1A, DCTN2, DCTN3, DCTN4, DCTN5, DCTPP1, DCXR, DDA1, DDAH1, DDB1, DDI2, DDOST, DDR1, DDT, DDX21, DDX42, DDX49, DDX54, DEAF1, DEDD, DELE1, DENND11, DENND1A, DENR, DFFA, DGCR2, DGKE, DGUOK, DHCR7, DHPS, DHRS13, DHRS3, DHRS4, DHRS7, DHRSX, DHTKD1, DHX15, DHX30, DIABLO, DIP2B, DLAT, DLD, DLG3, DLST, DLX1, DNAJA1, DNAJA2, DNAJA3, DNAJA4, DNAJB1, DNAJB12, DNAJB2, DNAJC14, DNAJC16, DNAJC30, DNAJC4, DNAJC5, DNAJC7, DNAL4, DNASE2B, DNPEP, DNPH1, DOLK, DOLPP1, DOP1B, DPAGT1, DPCD, DPF2, DPH2, DPM2, DPP3, DPP7, DRAP1, DRG2, DROSHA, DSP, DTD1, DUS1L, DUSP16, DYNC1H1, DYNLL2, DYNLRB1, EAF1, EARS2, EBNA1BP2, EBP, ECE1, ECH1, ECI1, ECI2, ECPAS, ECSIT, EDARADD, EDC3, EDF1, EEF2, EEF2KMT, EEFSEC, EFNA1, EHF, EI24, EID1, EIF1AD, EIF2AK1, EIF2AK3, EIF2AK4, EIF2B1, EIF2B5, EIF2S3, EIF3B, EIF3D, EIF3F, EIF3G, EIF3I, EIF4A1, EIF4B, EIF4G1, EIF4H, EIPR1, ELAPOR1, ELAVL1, ELK1, ELK4, ELMO2, ELOA, ELOB, ELOF1, ELOVL1, ELOVL5, ELP1, EMC1, EMC10, EMC4, EMD, EMSY, ENDOG, ENOPH1, ENSA, ENTPD5, ENTPD6, ENTREP3, EPB41L4B, EPB41L5, EPCAM, EPM2AIP1, EPN2, EPN3, ERAL1, ERCC1, ERCC3, ERG28, ERGIC1, ERGIC3, ERI3, ERN1, ERP29, ESRP1, ESRP2, ETFDH, EXD2, EXOSC10, EXOSC4, EXOSC6, EXT2, EZR, FAAH, FAAP20, FAF2, FAHD1, FAM110A, FAM117B, FAM120A, FAM120AOS, FAM120B, FAM168B, FAM174A, FAM174B, FAM174C, FAM199X, FAM20B, FAM234A, FAM241B, FAM53C, FAM89B, FANCF, FARSA, FASN, FASTKD5, FAXC, FBP1, FBRS, FBXL14, FBXO21, FBXO25, FBXO28, FBXO3, FBXO34, FBXO38, FBXO42, FBXO46, FBXW11, FBXW5, FBXW9, FEM1C, FH, FHIP1A, FIBP, FITM2, FKBP2, FKBP4, FKBP5, FLAD1, FLNB, FLYWCH2, FN3K, FNBP1L, FOXA1, FOXJ3, FOXK2, FOXO3, FOXP1, FOXRED2, FRK, FTSJ1, FUBP3, FUNDC1, FXR2, G3BP1, G3BP2, G6PC3, GABPB1, GADD45G, GADD45GIP1, GALNT11, GALNT7, GAMT, GANAB, GAPDH, GATA2, GCAT, GCC1, GCSH, GDE1, GDI1, GDPGP1, GEMIN4, GEMIN8, GET3, GFER, GFM1, GFPT1, GID8, GIGYF2, GLB1L2, GLE1, GLO1, GLTP, GLUD1, GLYR1, GMEB2, GMPR, GNA11, GNAS, GNB1, GNB2, GNE, GNL2, GNL3L, GNMT, GOLGA5, GOLGB1, GOLM1, GOLPH3, GOLPH3L, GORASP2, GOSR1, GOSR2, GOT1, GOT2, GPD1L, GPD2, GPI, GPKOW, GPN2, GPR107, GPR108, GPR137, GPS1, GPT2, GPX4, GRAMD1A, GRHL2, GRHPR, GRINA, GRPEL1, GRSF1, GRWD1, GSK3A, GSK3B, GSPT1, GSR, GSS, GTF3C1, GTF3C2, GTF3C4, GTF3C6, GTPBP4, GTPBP6, GUCY1A1, H1-0, H1-10, H2AJ, H2AZ2, HACD2, HACD3, HADHA, HADHB, HAGH, HAPSTR1, HAX1, HCFC1R1, HDAC1, HDAC11, HDAC3, HDHD2, HDLBP, HEATR5B, HEBP2, HECTD4, HES1, HGH1, HIBADH, HID1, HIGD2A, HINT2, HINT3, HIPK2, HIVEP1, HK1, HLCS, HM13, HMG20B, HMGCR, HMGXB3, HMOX2, HNRNPA0, HNRNPF, HNRNPK, HNRNPL, HNRNPR, HOMER2, HOMEZ, HOXA10, HOXA13, HOXB13, HPN, HS1BP3, HSD17B1, HSD17B10, HSD17B4, HSP90AB1, HSPA1B, HSPA5, HSPA9, HSPBP1, HSPE1, HUS1, HUWE1, HYOU1, HYPK, IARS2, ICA1, IDH1, IDH3A, IDH3G, IFT22, IFT54, IGF1R, IGSF8, ILF3, IMP3, IMP4, IMPDH2, INCA1, INTS14, INTS15, INTS5, IP6K1, IP6K2, IPO13, IPO4, IRF2BP1, IRF2BPL, IRF6, IRX3, ISG20L2, ISOC2, IVD, JADE1, JADE3, JAGN1, JMJD4, JMJD8, JUND, JUP, KARS1, KAT14, KAT8, KATNIP, KBTBD4, KCMF1, KCNN2, KCTD13, KCTD18, KCTD3, KCTD5, KDELR1, KDF1, KDM1A, KDM3B, KDM4A, KDM4B, KDM5B, KDM5C, KDM6A, KEAP1, KHDRBS1, KHSRP, KIAA0319L, KIAA1191, KIAA2013, KIF1B, KIF21A, KIF3B, KIF5C, KIFBP, KLC2, KLF15, KLF3, KLHDC10, KLHDC3, KLHDC9, KLHL11, KLHL12, KLHL23, KLHL26, KLK3, KLK4, KMT5A, KMT5B, KNOP1, KPNA6, KPNB1, KRT18, KRTCAP3, KXD1, L3MBTL2, LAMTOR1, LANCL1, LARP1, LARP4, LARP4B, LAS1L, LATS1, LBH, LCLAT1, LCMT1, LCMT2, LDLRAD3, LDLRAP1, LEO1, LETM1, LIG3, LMAN2L, LMBR1, LMTK2, LONP2, LPCAT3, LRATD2, LRIF1, LRIG1, LRP11, LRP3, LRRC26, LRRC41, LRRC58, LRRC8A, LRRC8B, LRTOMT, LSM14B, LSM4, LSS, LTAP1, LTBR, LYPD3, LYPLA2, LYRM1, LYSET, MACIR, MACO1, MACROD1, MAF1, MAGED1, MAIP1, MALSU1, MAML1, MAML3, MANEAL, MANF, MANSC1, MAOA, MAP2K2, MAP3K5, MAP7, MAPK8IP1, MAPK9, MAPKAP1, MAPRE3, MARCKSL1, MARK2, MARVELD2, MAVS, MAZ, MBLAC2, MBOAT2, MBOAT7, MBTPS2, MCAT, MCCC2, MCFD2, MDH2, MEAF6, MED1, MED13L, MED16, MED19, MED22, MED26, MED29, MED8, MED9, MEN1, MEPCE, METAP2, METTL16, METTL25B, METTL26, MEX3D, MFAP1, MFAP3, MGRN1, MIA3, MID2, MIEF1, MIEN1, MIF, MIMS2, MKNK2, MKRN1, MKRN2, MLEC, MLF2, MLLT1, MLST8, MLX, MMAB, MMUT, MOAP1, MOCS3, MOGS, MON1A, MOSPD3, MPG, MPI, MPND, MPST, MPV17L2, MPZL1, MRFAP1, MRPL20, MRPL21, MRPL23, MRPL24, MRPL28, MRPL3, MRPL36, MRPL37, MRPL38, MRPL4, MRPL41, MRPL45, MRPL49, MRPL51, MRPL53, MRPL55, MRPL57, MRPL9, MRPS12, MRPS14, MRPS16, MRPS17, MRPS18A, MRPS18B, MRPS2, MRPS24, MRPS26, MRPS30, MRPS34, MRPS35, MRTFB, MSI1, MSI2, MSRB2, MSTO1, MTA2, MTA3, MTCH1, MTCH2, MTCL2, MTFR1L, MTG2, MTLN, MTMR12, MTMR4, MTPN, MTRFR, MUL1, MVK, MXD4, MYDGF, MYG1, MZT2A, MZT2B, NAA20, NAA30, NAA50, NAA60, NAAA, NAALADL2, NACA, NACC1, NADK2, NAF1, NAIF1, NALF2, NANS, NAPA, NAT10, NAXE, NBR1, NCAPD3, NCBP2, NCDN, NCLN, NCOA2, NCOA5, NCOA6, NCSTN, NDRG1, NDRG3, NDUFA10, NDUFA13, NDUFA7, NDUFA8, NDUFAF3, NDUFB10, NDUFB11, NDUFB4, NDUFB7, NDUFC1, NDUFS1, NDUFS2, NDUFS3, NDUFS5, NDUFS6, NDUFS8, NDUFV1, NDUFV3, NECAB3, NECAP1, NECTIN2, NEDD4L, NEDD8, NEK4, NELFB, NELFCD, NET1, NF2, NFIB, NFIC, NFIX, NFKBIL1, NFS1, NFX1, NFYA, NFYC, NGRN, NHERF1, NHERF2, NHP2, NHSL3, NIBAN2, NIF3L1, NIPA1, NIPSNAP1, NKIRAS2, NKX3-1, NME4, NMRAL1, NOA1, NOB1, NOL6, NOLC1, NOMO1, NOMO2, NOTCH2, NPDC1, NPIPA1, NPRL2, NPRL3, NR2F6, NR3C2, NRARP, NSD1, NSDHL, NSF, NSMCE1, NSUN2, NT5DC1, NUBP1, NUBP2, NUDC, NUDCD3, NUDT16, NUDT16L1, NUDT19, NUDT22, NUDT4, NUDT9, NUMA1, NUP210, NUP93, NUP98, NUPR1, NUTF2, OAZ2, OAZ3, OCEL1, OCLN, OCRL, OGDH, OGFOD3, OR51E1, ORAI3, ORMDL2, OSBP, OSBPL2, OTUB1, OTUD5, OXA1L, OXLD1, OXSR1, P2RX4, P4HB, P4HTM, PAAF1, PACS1, PAFAH2, PAIP2B, PAK4, PALS1, PARD3, PARD6B, PARG, PARP1, PARP16, PARS2, PBX3, PCBD1, PCBP2, PCCB, PCDHB11, PCGF2, PCYOX1, PCYT2, PDAP1, PDCD2L, PDCD4, PDCD6, PDCL, PDCL3, PDE12, PDE3B, PDE9A, PDF, PDHA1, PDHB, PDHX, PDIA3, PDIA4, PDIA5, PDIA6, PDIK1L, PDLIM5, PDP2, PDPK1, PDSS2, PDXDC1, PDZRN3, PEBP1, PEF1, PELI3, PELO, PEMT, PES1, PET117, PEX10, PEX11A, PEX11B, PEX12, PEX13, PEX19, PEX39, PEX5, PEX7, PFDN2, PGAM5, PGAP6, PGLS, PGRMC2, PHB1, PHF12, PHF2, PHF20, PHF8, PHKA1, PHLPP1, PHPT1, PI4KB, PIGH, PIGM, PIGO, PIGP, PIGQ, PIGS, PIGU, PIGV, PIK3R2, PIM3, PIN1, PINK1, PIP4K2B, PIP4K2C, PIP5K1A, PITHD1, PITPNA, PITRM1, PKN1, PKP3, PKP4, PLA2G12A, PLAA, PLD6, PLEKHA3, PLEKHB2, PLPP1, PLPP6, PLPPR2, PM20D2, PMEPA1, PMF1, PMPCA, PMS2, PMVK, PNKD, PNPLA4, PNPO, PODXL2, POFUT1, POLD2, POLDIP2, POLDIP3, POLR1A, POLR2C, POLR2D, POLR3A, POLR3E, POLR3H, POLR3K, POM121C, POMGNT1, POMK, POP7, PPCS, PPDPF, PPIB, PPM1A, PPM1B, PPM1H, PPME1, PPP1R11, PPP1R13B, PPP1R14B, PPP1R15B, PPP1R26, PPP1R37, PPP1R3D, PPP1R7, PPP1R8, PPP2CA, PPP2R1A, PPP2R2D, PPP2R5D, PPP3CA, PPP5C, PQBP1, PRAC2, PRCC, PRDX2, PRDX5, PRDX6, PREB, PREPL, PRKACA, PRKAG1, PRKAG2, PRKAR2A, PRKCD, PRKCSH, PRKD1, PRMT1, PRMT5, PRMT6, PRPF19, PRPF31, PRPF4, PRPF6, PRPF8, PRR15L, PRRC1, PRRC2A, PRRC2B, PRRT3, PRSS8, PRUNE1, PSEN2, PSKH1, PSMB4, PSMB5, PSMB7, PSMC4, PSMC5, PSMD11, PSMD2, PSMD3, PSMD4, PSMD5, PSMD6, PSMD7, PSMD8, PSMF1, PTBP1, PTCD1, PTGES2, PTGR1, PTGR3, PTOV1, PTPA, PTPN1, PTPRA, PTPRF, PTPRJ, PTRH1, PTRH2, PTRHD1, PTTG1IP, PUDP, PUM1, PURB, PWP1, PWWP2B, PXMP4, PYCR1, PYCR2, PYGB, PYGO2, PYM1, QDPR, QPCTL, QRICH1, RAB10, RAB11A, RAB11B, RAB18, RAB1B, RAB21, RAB25, RAB3A, RAB3B, RAB3D, RAB40B, RAB40C, RAB4A, RAB5B, RAB6B, RAB7A, RAB9A, RABEP1, RABL6, RAC3, RACK1, RAD23A, RAD23B, RAF1, RALBP1, RALGAPB, RALGDS, RAMAC, RANBP2, RASEF, RASSF8, RAVER1, RBM10, RBM12, RBM15B, RBM18, RBM23, RBM27, RBM4, RBM47, RBM8A, RCC1L, RCN1, RDH11, RDH13, RDH14, RELA, REPIN1, REPS2, RER1, RERE, RETREG2, RETREG3, RFT1, RGMB, RGP1, RHBDD2, RHNO1, RHOD, RHOU, RHPN2, RIC8A, RIOX2, RIPK2, RITA1, RMND5B, RNF10, RNF103, RNF121, RNF126, RNF14, RNF141, RNF167, RNF181, RNF187, RNF20, RNF208, RNF25, RNF4, RNF40, RNF41, RNPEP, RNPS1, RPL13, RPL19, RPL3, RPL36, RPL4, RPN1, RPN2, RPP25L, RPRD1B, RPRD2, RPS15, RPS2, RPS6KB1, RPUSD2, RRN3, RRP36, RSL1D1, RSPH3, RTF1, RTF2, RTL10, RTL6, RTL8A, RUNDC1, RUSF1, RWDD2A, RYBP, SAC3D1, SACK1H, SAMD4B, SAR1B, SAYSD1, SCAF1, SCAMP1, SCAMP2, SCAMP3, SCAMP4, SCAND1, SCAP, SCARB1, SCARB2, SCD, SCMH1, SCYL1, SDE2, SDHC, SEC13, SEC16A, SEC22B, SEC22C, SEC23B, SEC23IP, SEC24B, SEC24C, SEC61A1, SEC61B, SEC63, SECISBP2, SEH1L, SEL1L, SELENON, SENP8, SEPHS1, SEPHS2, SERINC3, SERINC4, SERP1, SERPINB6, SET, SETD1B, SETD5, SETD7, SF1, SF3B2, SF3B3, SF3B4, SGMS1, SGPL1, SGPP1, SGTA, SH3BP4, SH3RF1, SHROOM2, SHROOM3, SIAH1, SIGMAR1, SIL1, SIM2, SIN3A, SIX1, SIX4, SLAIN2, SLC11A2, SLC12A2, SLC19A1, SLC22A23, SLC22A5, SLC23A2, SLC25A1, SLC25A10, SLC25A11, SLC25A13, SLC25A22, SLC25A23, SLC25A28, SLC25A3, SLC25A33, SLC25A38, SLC25A39, SLC25A4, SLC25A6, SLC27A4, SLC2A12, SLC2A4RG, SLC33A1, SLC35A2, SLC35B1, SLC35B2, SLC35E1, SLC35E3, SLC35F2, SLC35H1, SLC37A3, SLC39A10, SLC39A3, SLC39A6, SLC39A7, SLC39A9, SLC41A1, SLC41A3, SLC44A4, SLC45A3, SLC46A1, SLC49A4, SLC6A8, SLC71A1, SLC9A2, SLC9A7, SMAD4, SMAD5, SMARCA4, SMARCAL1, SMARCC1, SMARCD2, SMARCE1, SMCO4, SMCR8, SMG7, SMG8, SMIM10L1, SMIM14, SMIM15, SMIM29, SMIM31, SMIM7, SMPD4, SMS, SMU1, SMYD5, SNAP47, SNAPC2, SND1, SNIP1, SNN, SNRNP200, SNRNP35, SNRNP40, SNRPA, SNRPC, SNRPF, SNRPN, SNTA1, SNU13, SNX1, SNX17, SNX27, SORD, SOX12, SOX9, SP1, SPATA13, SPATA2, SPATC1L, SPCS1, SPCS2, SPDEF, SPIN1, SPIN2B, SPIN4, SPINT1, SPINT2, SPOCK1, SPON2, SPOP, SPPL3, SPR, SPRYD7, SPTBN2, SPTY2D1, SREBF1, SREBF2, SRM, SRP54, SRP68, SRPK2, SRPRA, SRRM1, SRSF8, SRSF9, SRXN1, SSBP3, SSNA1, SSR2, SSRP1, SSU72, ST13, ST14, STAMBP, STAP2, STAU1, STEAP2, STIP1, STK16, STK35, STK39, STRAP, STRBP, STRN4, STT3A, STUB1, STX19, STX3, STX5, STYK1, STYXL1, SUDS3, SUGP1, SUMF1, SUMO3, SUOX, SUPV3L1, SURF2, SURF4, SWI5, SWSAP1, SYAP1, SYNGR2, SYNJ2, SYNJ2BP, SYPL1, SYS1, SYVN1, SZRD1, TAB3, TACSTD2, TADA2B, TADA3, TAF10, TAF4, TAF5L, TAF6L, TALDO1, TASOR2, TATDN2, TBC1D14, TBC1D25, TBC1D4, TBL1X, TBL2, TBX1, TBX3, TC2N, TCAF1, TCEAL4, TCF20, TCTA, TCTN1, TCTN2, TCTN3, TDRKH, TESK1, TESMIN, TEX2, TEX261, TEX264, TFAP2A, TFAP2C, TFAP4, TFCP2, TFG, THAP4, THEM6, THRAP3, THUMPD1, THUMPD3, TIGD6, TIMM10, TIMM13, TIMM17B, TIMM22, TIRAP, TJP1, TLCD1, TLE1, TLE3, TLE5, TLK1, TM7SF2, TM9SF1, TM9SF2, TM9SF3, TM9SF4, TMBIM6, TMC4, TMC5, TMCC3, TMCO1, TMCO4, TMED10, TMED3, TMED4, TMED7, TMEM11, TMEM115, TMEM120A, TMEM123, TMEM129, TMEM134, TMEM135, TMEM147, TMEM167B, TMEM177, TMEM179B, TMEM184C, TMEM185B, TMEM186, TMEM192, TMEM203, TMEM205, TMEM209, TMEM222, TMEM223, TMEM238, TMEM245, TMEM248, TMEM25, TMEM250, TMEM254, TMEM259, TMEM268, TMEM33, TMEM38A, TMEM39A, TMEM41A, TMEM41B, TMEM54, TMEM69, TMEM87A, TMEM9, TMEM97, TMPRSS2, TMTC4, TMUB1, TMX2, TOB1, TOB2, TOLLIP, TOM1L1, TOM1L2, TOMM34, TOMM40, TOR2A, TOX4, TPD52, TPI1, TPRA1, TPRG1L, TPRN, TRAF4, TRAF7, TRAP1, TRAPPC4, TRAPPC5, TRAPPC6A, TREX1, TRIB1, TRIM14, TRIM24, TRIM27, TRIM28, TRIM32, TRIM33, TRIM36, TRIM4, TRIM68, TRIR, TRMT112, TRPC4AP, TRPT1, TRRAP, TSC22D1, TSEN34, TSFM, TSG101, TSKU, TSLIG3C, TSPAN1, TSPAN13, TSPAN17, TSPAN9, TSPYL1, TSPYL4, TSR1, TSR2, TSR3, TSSC4, TSTD1, TTC19, TTC38, TTC5, TTC8, TTLL12, TUBB4B, TUBGCP2, TUFM, TULP3, TUSC1, TUSC2, TUT1, TXLNA, TXN2, TXNDC11, TXNDC15, TXNL4A, TXNRD2, U2AF2, UAP1, UBA1, UBALD1, UBAP1, UBAP2L, UBE2D4, UBE2E2, UBE2G1, UBE2H, UBE2I, UBE2J1, UBE2J2, UBE2M, UBE2Q1, UBE2R2, UBE2Z, UBE3B, UBE4B, UBFD1, UBIAD1, UBN1, UBN2, UBQLN1, UBQLN2, UBQLN4, UBTF, UBXN6, UCK1, UCK2, UFC1, UGDH, ULK2, UMPS, UNC119, UNC119B, UNC13B, UNC45A, UPF1, UQCC4, UQCRC1, UQCRC2, URI1, USF3, USP10, USP19, USP21, USP22, USP30, USP38, USP43, USP5, USP54, USP7, VAMP2, VAPA, VAPB, VCP, VDAC1, VDAC2, VEZT, VHL, VIPR1, VKORC1L1, VMA12, VMA22, VPS26B, VPS35, VPS37C, VPS4A, VPS51, VPS52, VPS72, VRK3, WAC, WASF3, WASL, WBP1, WBP11, WBP2, WDR13, WDR18, WDR20, WDR3, WDR43, WDR45, WDR45B, WDR5, WDR5B, WDR77, WDR82, WDR83OS, WIPI2, WIZ, WRNIP1, WSB2, WWC1, XAB2, XBP1, XPNPEP3, XPO6, XTBD1, YARS1, YIF1A, YIF1B, YIPF1, YIPF2, YIPF3, YIPF6, YKT6, YRDC, YTHDF1, YTHDF2, YTHDF3, YWHAE, YWHAG, YWHAQ, YY1, YY1AP1, YY2, ZBED6, ZBTB10, ZBTB11, ZBTB21, ZBTB3, ZBTB37, ZBTB42, ZBTB43, ZBTB45, ZBTB7B, ZC3H14, ZDHHC12, ZDHHC24, ZDHHC5, ZDHHC9, ZER1, ZFP64, ZFP91, ZFPL1, ZFR, ZG16B, ZKSCAN1, ZMIZ1, ZMPSTE24, ZMYND11, ZMYND19, ZNF134, ZNF174, ZNF205, ZNF213, ZNF217, ZNF229, ZNF256, ZNF263, ZNF274, ZNF275, ZNF384, ZNF408, ZNF414, ZNF462, ZNF48, ZNF503, ZNF518B, ZNF524, ZNF543, ZNF580, ZNF613, ZNF622, ZNF629, ZNF652, ZNF687, ZNF689, ZNF768, ZNF771, ZNF777, ZNF787, ZNF830, ZNF875, ZNG1A, ZNHIT2, ZNRD2, ZSWIM1, ZXDA, ZXDB
Column: 42003_2023_4795_MOESM4_ESM.xlsx-Figure_4b-Unnamed_1
Caption: derived from public resources. These resources are provided within the article and as follows. (**1**)  Supplementary Data 1

Paper: PMC10104859 (part 2 of 2)
